Paper: PMC6124872
Gene lists read by software from the paper's tables and supplementary files (Rummagene). Names were converted to human gene symbols, whatever the organism studied; row order is not kept.

Column: cpn-16-349.nxml--Gene
Caption: *3,*4,*5,*6,*7,*8,*9,*10,*12,*14,*17,*29,*41, XN , CYP3A4 (*1B ), CYP3A5 (*3 ) and MDR1 (3435 C>T ) (**Table 2**)  Pharmacogenetic analysis: genes tested, alleles identified and expected effect on protein functionCYP2B6CYP2C9CYP2C19CYP2D6CYP3A4CYP3A5MDR1
Genes (6): CYP2B6, CYP2C19, CYP2C9, CYP2D6, CYP3A4, CYP3A5
